Paper: PMC9314667 (part 6 of 6)
Source: Rummagene, which extracts columns of genes from supplementary tables. Genes are given as human symbols even where the study used another organism, and not in the table's order.

Column: Table_1.xlsx-Regulons-IRF7
Genes (303): AARS2 ABLIM1 ACBD4 ADGRG7 AFF1 AHDC1 AKNAD1 ALDH6A1 ALG9 AMBRA1 ANKS1B APOL2 ARFGEF3 ARHGAP23 ARHGAP24 ARL17B ARL4C ATG16L1 ATP2C1 ATP8A2 B3GNT2 BARD1 BCL9L BCO2 BEND6 BET1L BHLHE40 BICC1 BMPER BOK C17orf67 C2orf42 C5 CACNA1A CASP1 CBLL1 CBX6 CCDC136 CCR10 CD47 CDC42EP4 CDC7 CDIPT CDKN2D CDS2 CHPF2 CIART CITED2 CLASP1 CMKLR2 CNRIP1 CNTNAP1 COG6 COLEC10 CPNE2 CPSF1 CSRNP2 CTHRC1 CUL7 DGKQ DKK3 DNAJB12 DOCK10 DOCK2 DPYSL2 DPYSL3 DRD2 DSE DYSF EBAG9 EBF1 EFNB3 ELF2 ELFN2 ELK3 ENTPD5 EPB41L1 EPC2 EPHB2 ERAP1 ETS2 F2R FAABTP FAM149B1 FAM167A FAM24B FAM43A FAP FBXL20 FBXO34 FGF13 FOXA1 FOXD1 FOXF1 FRY FUT8 FZD6 GAD1 GARRE1 GBP3 GCLM GDNF GEM GLDN GLIPR2 GPR85 GRK5 GRK6 GSDMD GSDME GUCY1A2 HECW2 HLX HOXA3 HOXA5 HOXA7 HOXB6 HPS3 HYCC2 IFI30 IFIH1 IFIT1 IFIT3 ILDR2 IRF7 ITGA4 JAG1 JPH2 JUP KALRN KCNIP3 KCTD3 KIF3B KLF4 KLHL18 KLHL5 LBH LDLRAP1 LEPR LIPT2 LMCD1 LRRC7 LSR LYPD6 LYPD6B MACF1 MAGEA10 MAP2K1 MAP3K5 MAVS MBNL2 MECOM MEF2A METRN METRNL MFSD6 MMP1 MRPS24 MSC MUS81 MYO6 NAPB NDFIP1 NDP NES NLRC5 NME1-NME2 NR2C1 NRGN NTM NUP88 NUP98 OTUB2 P4HA2 PABIR2 PAQR5 PARP9 PCGF5 PCMTD1 PCNX2 PCTP PDCD1LG2 PDE5A PDGFA PDGFRB PDPK1 PHACTR2 PHF21A PIGL PIP5K1C PLAU PLCB1 PLEKHA6 PNPLA2 POLA2 PORCN PPFIBP2 PPM1M PPP2R2B PRPSAP2 PRSS12 PSMB8 PTCH1 PTPN23 PTPRK PTPRM PURA RAB33B RAPGEF2 RARB RBM43 RFX1 RHBDF1 RHBDF2 RIPK2 RLIM RNF169 ROS1 RPUSD4 RRM2B RSPH3 RUNX1 RUNX2 SAMD12 SCRG1 SDK1 SEC23B SELENOO SEMA3D SH3BGR SH3BP5L SH3GLB2 SHOC1 SHOC2 SIPA1L1 SLC22A17 SLC25A30 SLC25A44 SLC35E3 SLC37A2 SLC46A3 SMAP2 SMARCA2 SNUPN SOCS3 SP110 SPG11 SPRED2 SPTLC2 SRP54 ST3GAL5 ST8SIA4 STAMBPL1 STEAP2 STK38 STX16 STXBP2 SYS1 TANC1 TCEA3 TCEANC TENT4A TIPARP TMCC1 TMED7 TMEM140 TMEM185A TMEM200A TMX4 TNFAIP1 TNFRSF10C TNS2 TPCN1 TRERF1 TRIM24 TRIM56 TRIML2 TSLP TYRO3 U2AF1L4 UGGT1 UNC119 USP12 USP18 USP24 VPS37B VSIR WBP2NL WDFY2 WFS1 WNT5B XPR1 ZCCHC3 ZFAND2B ZFAT ZNF133 ZNF169 ZNF318 ZNF432 ZNF668 ZNF710 ZNF879 ZNRF1

Column: Table_1.xlsx-Regulons-ATF4
Genes (388): AARS1 AASDHPPT AATF ABLIM1 ABTB2 ACLY ACOX3 AFTPH AGA AHCTF1 AK4 AKT2 AKTIP ALDH1L2 ANKRD11 AOPEP AP2B1 AQR ARFIP2 ARHGAP12 ARHGEF2 ARL4D ASF1A ASNS ATF1 ATF4 ATG101 ATIC ATL2 ATXN7L3 AZIN1 B4GALT3 BACH1 BBS4 BCAT1 BCL2L13 BICD1 BIRC3 BRD3 BRD4 BRD7 BTBD3 BTG1 CACNG4 CACYBP CAMTA2 CARS1 CASC3 CBS CC2D2A CCDC122 CCDC28A CCDC32 CCNA2 CCNL1 CCPG1 CD163L1 CD70 CDC42BPA CDC42EP1 CDCA7L CDK7 CEBPG CENPE CEP57 CFAP97 CFDP1 CHAC1 CHD2 CHD6 CIART CISD1 CLK3 CLMN CNOT12 COCH COL27A1 COL4A1 COL4A2 COPS5 COQ5 COQ8B CREB5 CRLS1 CS CSNK2A1 CST7 CTCF CTDNEP1 CTH DAAM1 DDIT3 DDIT4 DDR2 DDX6 DEPDC1B DMTF1 DNTTIP1 DPP8 EAF1 ECSIT EEF1A1 EHBP1 EIF1 EIF2S2 EIF4EBP1 ELF1 ELF4 ENSA EPRS1 ERRFI1 ETV4 EXOC6 FADD FAM24B FAM76B FANCI FGFRL1 FKBPL FUT8 FYRD1 GLOD4 GLRX2 GPATCH1 GPT2 GRPEL2 GSDMD GTF2H1 H1-2 H2BC15 H3-3B HAX1 HDGF HERPUD1 HEXIM2 HKDC1 HMGB1 HMGB2 HPS5 HSPA14 HSPA9 HSPBP1 IARS1 ICA1 IFRD1 IFT74 IGBP1 IKZF5 INO80 INTS6 IPO9 IRF2BP2 IRS2 ISY1 ITIH5 ITPRIPL2 JPT1 KCNN4 KDM3A KDM4A KIF14 KIF21B KIFC1 KLF5 KLHL12 KNL1 KRT80 LARP1B LBH LGALS8 LSM14B LTN1 LYPLA1 LYRM1 MAGOH MAP7D3 MAPKAPK2 MAPRE2 MAT2B MCL1 MCTP1 MDM4 MED1 METTL26 METTL4 MEX3C MFAP2 MID1IP1 MKNK2 MLH1 MMP16 MRM1 MRM3 MRRF MSL1 MSTO1 MTHFD2 MTRF1L MTRFR NBR1 NCOA7 NDC80 NDE1 NDUFAB1 NEDD4L NFE2L1 NFKBIZ NFYB NHERF2 NIBAN1 NKIRAS2 NME6 NOB1 NOL10 NOLC1 NOX4 NUDT21 NUF2 NUP58 NUPR1 OCIAD2 ODR4 OSBPL6 PAFAH1B1 PAFAH1B2 PAPPA2 PARP2 PCF11 PCGF1 PCIF1 PCK2 PDS5B PEA15 PELP1 PEMT PHGDH PHLDA3 PITPNC1 PLRG1 PMAIP1 POC5 POGK POLR1F POLR2C POP5 POU2F1 PPCDC PPP1CB PPP1R15A PPP4C PPTC7 PRKAB2 PRNP PRR3 PSAT1 PSPH PTPN14 PYCR1 QKI RAB11B RAB13 RAB5A RACK1 RAD21 RAE1 RALGPS2 RANGAP1 RBM15B RCAN1 RHBDD1 RHEBL1 RHOT2 RIOK3 RNMT RNPS1 ROBO3 RPL12 RPL13 RPL3 RPL4 RPP14 RRM1 RSL24D1 RTN4 RUMY1 SCLT1 SEC23B SERTAD2 SESN2 SFSWAP SHMT2 SINHCAF SKA1 SLC12A8 SLC1A5 SLC38A1 SLC38A2 SLC3A2 SLC6A9 SLC7A1 SLC7A11 SLC7A5 SLFN5 SLTM SLU7 SMARCD2 SMG7 SMOX SNTB1 SNW1 SORBS3 SPATA13 SPOP SPRY4 SPSB3 SREK1 SRR STAT3 STC2 STOM STRBP SYMPK SYT1 TACC2 TAF15 TARS1 TFB1M TGIF1 TIAL1 TIMM22 TMED1 TMEM154 TMEM167B TMEM170A TMEM267 TMEM79 TMSB4X TMUB2 TNFRSF21 TOR1AIP2 TPR TPRKB TPT1 TRAP1 TRIB3 TRIM16 TRIM39 TRMT61B TSEN15 TSLIG3B TSLP TSPYL2 TTK TUBE1 UBAP1 UBL7 UBR1 UBR4 UBXN2B UCP2 UMPS USP3 VAMP5 VCPIP1 VEZF1 VIM VPS72 WARS1 WBP2 WBP4 WIZ XBP1 XPOT YARS1 YJU2B YY1 ZBED6 ZBTB2 ZC3H11A ZDHHC4 ZEB1 ZFAND2A ZFP91 ZNF148 ZNF160 ZNF217 ZNF232 ZRANB3

Column: Table_1.xlsx-Regulons-XBP1
Genes (127): ADAT1 ADD1 AFF4 ALG14 ANKRD10 ARID1B ARRDC3 BAIAP2 BRWD1 CAMK2D CARNMT1 CCDC82 CCDC85C CEBPG CIART CLK1 CLPX COQ10A CRELD2 DCAF11 DDIT3 DNAJB11 DNMT3A DNPEP EHD1 EID1 ELMOD2 ETNK1 FAM50A FANCC FOXRED2 GAR1 GGA2 GNAS GOLT1B GPRC5B HERPUD1 HPS5 IP6K1 JOSD1 KLF16 KLHDC10 LSM14B MAP2 MAPKAPK2 MDC1 ME2 MFF MICAL1 MICAL3 MRS2 MYDGF NAA25 NHS NKRF NR4A3 NSMCE3 NT5DC1 NUP50 NUS1 PAK2 PCF11 PGAP6 PHF20L1 PPIF PPP1R2 PREPL PSD3 PTHLH PTP4A1 PURB RAB35 RALGDS RASGRF1 RASGRP3 RBM20 RCCD1 REPS1 REV1 RNF103 RYBP SCAMP2 SCARB2 SCYL1 SDF2L1 SEPHS1 SLC20A1 SLC25A33 SLC25A38 SLC30A7 SLC31A1 SLC33A1 SLC35F5 SLC39A14 SLC71A2 SLC7A1 SNCA SRM STX3 TBC1D13 TBC1D24 TLCD4 TMEM41B TMF1 TNFRSF14 TOLLIP TPST2 TRAF4 TXNDC11 UBE2B USP36 VAPB VPS13C WASHC5 WASL WDR82 WIPF3 WSB1 XBP1 XPNPEP3 YARS1 ZBTB2 ZBTB43 ZNF469 ZNF512 ZNF576 ZPR1

Column: Table_1.xlsx-Regulons-TFAP2B
Genes (334): A4GALT ABCA2 ACACA AEBP1 AIF1L AIM2 AKAP10 ALDH1A3 ALKBH8 AMOT AMOTL1 ANK3 ANKH ANO1 ANTKMT ARFGAP2 ARHGAP12 ARHGEF2 ARMC5 ART3 ASPHD1 ATG16L2 ATP13A1 ATP5MC2 ATXN7L3B AZGP1 B3GNT7 BCL3 BFSP1 BMERB1 BMP4 C1RL CACNA2D1 CADM1 CALHM2 CAMLG CAVIN1 CCDC149 CCDC85B CCN6 CCNJL CCNT1 CD96 CDC37L1 CDH13 CDH8 CDK10 CDK18 CEMIP CEP126 CEP164 CHRDL1 CHSY1 CKB CLDN4 CLDND2 CLEC18A CLMN CMTM8 CNKSR3 COL9A3 COQ8A CPSF6 CRBN CRK CSKMT CSRP2 CTNNBIP1 CYP27C1 DBP DHRS3 DIXDC1 DLG4 DLK2 DNM1 DPYSL5 DRG2 EBF3 EFNA1 EIF2S3 EIF3M ELMO1 EMB EML2 EMP2 ERBB2 ERBB3 ERO1B ERRFI1 ETV4 EXOSC5 EYA1 FAM133A FAM53C FEZ1 FGFR4 FIBP FIP1L1 FKBP10 FOSB FRY FZD2 GALNT2 GAS7 GDNF GLDC GNAS GPR158 GRAMD1B GSK3B GTF2I GTSF1 H1-3 H2AC20 H4C1 HAGHL HAPLN1 HBP1 HDAC5 HIP1 HIVEP3 HLA-B HLA-DMA HLA-DMB HMGCR HOXA10 HOXA6 HOXB13 HOXB2 HOXB4 HOXB5 HOXB8 HOXB9 HOXC10 HOXD9 HRCT1 HTRA1 ICA1 IGF2BP1 IGF2BP3 IGFBP4 IGFBP6 IL24 INPP5F ISY1 ITGA10 ITGB8 JMY KAZALD1 KIAA0040 KIAA1217 KIF5C KRT14 LAMA4 LHX1 LIMCH1 LOXL3 LPAR3 LRATD2 LYPLA2 LYZ MAF MAGEC2 MAML2 MAML3 MDK MEOX2 METTL27 MEX3A MFSD2B MLLT3 MLLT6 MMP16 MRC2 MYO1E N4BP2 NBR1 NDRG2 NDRG4 NES NFATC2 NFKB1 NHERF2 NHSL1 NID1 NLGN2 NLGN4X NOVA1 NPAS2 NR4A2 OAF PACSIN3 PAN2 PAX9 PCBP4 PCDH10 PCDH9 PCOLCE2 PDCD4 PDE3A PDE4A PDGFRB PHC2 PHF21A PIERCE1 PITPNC1 PLEKHB1 POC5 POLG2 POLR3A POU2F1 POU3F2 PPARG PPFIBP1 PPP6C PRELID3B PRKAA1 PRKAR2B PROX1 PRPF40B PRRT2 PRRT3 PRRX1 PTN PUS3 PXYLP1 PYM1 PYROXD2 RACK1 RBMS3 RCAN1 REEP6 REST RFX3 RFX5 RGS16 RNF214 RORB RPL11 RPL23 RPL3 RPL32 RPL34 RPL41 RPL7 RPS20 RPS23 RPS24 RPS3 RXRG RYR2 S100A1 S100A13 S100A16 SALL1 SCCPDH SERTAD4 SEZ6L2 SFMBT2 SH3PXD2A SHISA2 SHROOM4 SIN3A SLC17A9 SLC35F1 SLCO4A1 SLITRK4 SLITRK6 SMAGP SMARCA2 SNRPB2 SNTB2 SOBP SOHLH2 SOX10 SOX11 SOX2 SOX5 SP1 SPON2 SPRY2 SPRY4 SPSB3 SPTBN2 ST8SIA4 STK11IP STRA6 SUFU SULF2 SV2A SYT1 SYT11 TAGLN3 TBC1D4 TBL1X TFAP2B TFAP2C TLE4 TM2D3 TMEM229B TMEM59L TMEM80 TNC TNFRSF19 TPD52L1 TPPP3 TRIM62 TRPM3 TSHZ2 TSPAN12 TUBE1 UBE2F UBR1 USP11 USP34 VAMP8 VGF WNK4 WWP2 WWTR1 YPEL2 ZBTB44 ZC4H2 ZCCHC24 ZEB1 ZMYM2 ZMYND8 ZNF232 ZNF32 ZNF385A ZNF496 ZNF513 ZNF670 ZNG1A

Column: Table_1.xlsx-Regulons-SOX11
Genes (441): ABCA10 ACSL3 ACTR6 ACVR2B ADAMTS3 ADAMTSL4 ADD2 ADD3 ADGRE1 ADGRF1 ADORA1 ADORA2B AIM2 AKAP12 AKNAD1 ALDH1A3 AMOT ANK3 ANKH ANKRD30A ANXA1 ARG2 ARHGAP12 ARHGAP26 ARHGEF19 ARHGEF6 ARHGEF9 ARNT2 ARPP21 ATF7IP ATP5MC2 ATRNL1 ATXN7L3 B3GNT7 BRD3 BTF3L4 BTG1 C5orf58 CADM1 CALB2 CAPS CBR4 CCDC149 CCDC28A CCDC77 CCNJL CD1D CD70 CD74 CD96 CDC37L1 CDH12 CDH13 CDKN2C CDYL2 CELSR3 CEP126 CHN1 CHRDL1 CLK3 CLMN CMTM8 CNOT8 COL19A1 COL5A2 CORO2A CORO2B CPN1 CRACR2A CSRP2 CTNNBIP1 CUEDC1 DAPL1 DDIT4 DDR2 DENND4A DHRS3 DIXDC1 DLK2 DMTF1 DNAJC22 DOCK4 DOK1 DPYSL5 DUSP6 EBF3 EFNA1 EFNA4 EGFLAM EHBP1 EHD3 EIF3M ELAPOR2 ELMO1 EMP2 EPHA3 ERCC1 ERRFI1 ETV4 EYA1 EYA4 EYS EZH1 FABP6 FABP7 FADS1 FAM169A FAM53C FAM78A FERMT1 FEZ1 FGFRL1 FMNL2 FOSB FRA10AC1 FRMD3 FRMD4A FRMPD4 FRY FSCN1 FST FZD2 GABRA3 GAP43 GAS7 GCDH GCHFR GDNF GLIS3 GNAS GPR153 GSK3B GTSF1 H1-0 H1-3 H1-4 HAPLN1 HCCS HDAC5 HECW1 HHEX HIPK2 HIVEP3 HLA-DMA HLA-DPA1 HLA-DPB1 HLA-DQA1 HLA-DQB1 HLA-DRA HLA-DRB1 HLA-DRB5 HNRNPA1 HNRNPA1L2 HOXA10 HOXA4 HOXA6 HOXB13 HOXB3 HOXB4 HOXB5 HOXB8 HOXB9 HOXC10 HOXC8 HS6ST2 HYLS1 IFT74 IGF1R IGF2BP1 IGF2BP3 IGFBP2 IGFBP4 IL13RA2 INHBA ITGA6 ITGB8 ITPRID2 JAKMIP2 JMY KCNK1 KCNN3 KCNN4 KIAA0040 KIAA1217 KIF5C KLF9 KLHL9 KRT18 KRT7 LAMA4 LBX2 LEMD1 LHX1 LHX4 LIMCH1 LIN28B LMNB1 LOXL3 LOXL4 LRATD2 LRP6 LRP8 MAF MAGEA4 MAML2 MAML3 MANSC1 MAP9 MDK MED30 MEOX2 METTL26 MEX3A MGST1 MINPP1 MLLT3 MLLT6 MMP16 MOSMO MPP2 MRC2 MRPL45 MRRF MTAP MXD3 MYADM MYH14 MYH15 NALF1 NANOS1 NBR1 NCAM2 NDRG2 NDRG4 NF1 NFATC2 NFIA NFIB NFKB1 NGFR NHERF2 NID1 NKX2-5 NLGN2 NOB1 NOVA1 NPAS2 NR2F6 NR4A2 NRIP1 NTM OAF P2RX5 PACSIN3 PAGE2 PAIP1 PAIP2 PALM3 PAN2 PAX9 PBX1 PCBP4 PCDH1 PCDH10 PCDH17 PCDH9 PCDHA12 PCGF1 PCGF2 PCOLCE2 PDCD4 PDE1C PDE4A PEMT PGM2 PHC2 PHF21A PITPNC1 PLAC8 PLCB1 PLCE1 PLD2 PLEKHG5 PMP22 PMPCB PNPLA2 POLR1E POU2F1 POU3F2 PPARG PPFIBP1 PPP1R14B PPP1R9A PPP2R2A PRKAG1 PRKCZ PRRT2 PRRT3 PRRX1 PSME4 PTN PTPN3 QRFPR R3HDM2 RAD18 RASSF8 RBMS2 RCL1 RCOR3 RFESD RFX1 RFX3 RFX5 RGS16 RHOF RIPOR2 RNF44 ROBO3 RORB RPL3 RPL37 RPS25 RPS27 RPS4X RPS6KA3 RSPO1 RUMY2 RUMY4 RXRG SALL1 SCAMP1 SCML2 SDC2 SERPINE2 SERPINF1 SERTAD4 SEZ6L2 SFMBT2 SH2B3 SHISA2 SIN3A SINHCAF SLC16A5 SLC35F1 SLC45A3 SLC6A15 SLCO4A1 SLITRK4 SLITRK5 SLITRK6 SMARCA2 SMOC1 SNAI1 SNRPB2 SNTB2 SOBP SOHLH2 SORBS2 SORCS1 SOX10 SOX11 SOX5 SPACA9 SPATS2L SPRY2 SPRY4 SPSB3 SPTBN2 SRGAP3 ST6GAL1 ST8SIA4 STAG1 STARD13 STIM2 STOML1 SULF2 SVIL SYNE1 SYT1 SYTL5 TAGLN3 TBC1D4 TBL1X TCF12 TCF7L2 TFAP2B TFAP2C TFAP4 TFB1M TFF2 TGDS TGFA TGIF2 THRB TIAL1 TIMP3 TLCD5 TLE4 TMCO6 TNFRSF19 TOP1 TPM2 TRNP1 TRPM3 TSHZ2 TSPAN12 TSPAN13 TSPAN19 TTC39B TUT4 UBASH3B UBE2F UQCC4 USP11 USP24 VGF WDR18 WDR54 WDR72 WIZ WWP2 WWTR1 ZBTB44 ZCCHC24 ZEB1 ZFHX4 ZFP42 ZFPM2 ZMYM2 ZMYND8 ZNF143 ZNF22 ZNF232 ZNF35 ZNF385A ZNF454 ZNF496 ZNF518B ZNF804A ZNF98 ZNG1A

Column: Table_1.xlsx-Regulons-E2F1
Genes (601): AAGAB ABCA2 ABCB1 ABCG2 ACD ADAMTS6 ADAT1 ADCK2 ADCY3 ADK ADNP AEBP2 AFG3L2 AKAP1 ALDH1B1 ALG8 ALMS1 ALPK2 AMMECR1 ANKLE2 ANKRD26 ANKRD39 APEX2 APLN ARAP1 ARHGAP11A ARHGAP11B ARHGAP42 ARHGEF18 ARHGEF26 ARID1B ARL13B ASAP1 ASCC2 ASF1B ATAD2 ATAD3A ATAD5 ATP13A2 ATP13A3 ATP5F1E ATP5MC1 ATP6V1F ATP8B1 ATXN7L1 AVEN B3GNT9 BAIAP2L1 BARD1 BAZ1B BCAM BCL2 BCL7A BCL7C BCR BDH1 BICC1 BLM BRCA1 BRCA2 BRD3 BRI3BP BRIP1 BTG3 C17orf58 C1QBP C1orf35 CACNB3 CAD CALB2 CAMK2G CAMK4 CARD6 CARNMT1 CASC3 CASP2 CBY1 CCDC127 CCDC14 CCDC6 CCDC93 CCK CCN2 CCND3 CCNE1 CCNE2 CCNF CD83 CDC25A CDC6 CDCA7 CDCA7L CDK10 CDT1 CENPB CENPO CEP135 CEP152 CEP295 CERK CFAP410 CHAF1A CHAF1B CHD7 CHML CHUK CIZ1 CLIP2 CLN6 CLSPN CLTB CMIP CMPK1 CMTM4 CNNM3 CNOT6L CPA2 CPAP CPLANE1 CPNE2 CPNE7 CPOX CREB5 CRELD2 CRISPLD1 CRKL CSF1 CSNK1G2 CSRP2 CTDSPL CTNNAL1 CUL1 CYB5A CYBA DAPK3 DCLRE1B DCTPP1 DDIAS DDRGK1 DDX11 DENND2A DGCR6 DGCR8 DGKH DHTKD1 DHX35 DIP2C DISC1 DLG5 DNA2 DNAJC5 DNAJC9 DOCK5 DOCK9 DONSON DPP7 DRD2 DSG2 DSN1 DTL DUT E2F1 E2F2 E2F7 E2F8 EED EEF1A2 EFEMP1 EFNA5 EIF4A3 EIF4EBP2 ELF4 ELOVL5 ELOVL6 EME1 EMSY ENDOG EP400 EPHA5 EPN1 ERAP1 ESRRA EVL EXO1 EZH2 FAAP100 FAHD2A FAM111A FAM111B FAM168B FAM20C FANCA FANCB FANCD2 FANCM FBXO43 FBXO45 FBXO5 FEN1 FGD6 FGF2 FHOD1 FIGNL1 FKBP4 FKBP9 FN3KRP FNIP2 FOXK2 FOXN3 FOXP4 FOXRED2 FRYL FSD1L FXR2 GAA GABRA2 GAN GATAD2A GCH1 GCSH GEN1 GFOD1 GGA2 GGCT GINS1 GINS2 GIT1 GMNN GNA11 GPC1 GPD2 GPR161 GPRIN1 GPT2 GSK3A GSTCD H1-1 H1-5 H2AC12 H2AC20 H4C3 HAPLN3 HAUS1 HDAC9 HDGFL3 HEG1 HELLS HIP1 HIRIP3 HIVEP1 HNRNPA0 HNRNPAB HS2ST1 ICMT IDE IFNAR2 IL7 IMPDH1 INF2 INHBB INPP4A INPP5E ITGAV JOSD1 JUN KANK2 KCTD3 KIAA1549 KIF16B KIF1B KIF1C KIF3B KLC1 KLHL22 KLHL23 KLHL8 KYAT1 LDHC LDLRAP1 LDOC1 LGALS8 LIG1 LIN52 LPCAT1 LPIN2 LRP12 LRRC1 LRRC20 LSM2 LYPD6 MAGT1 MAMLD1 MAN2A2 MANEAL MAP3K5 MAP3K6 MARK2 MARVELD1 MASTL MBD2 MBD3 MBTPS1 MCM10 MCM2 MCM3 MCM4 MCM5 MCM6 MCM7 MCM8 MDFIC ME2 MED15 MFF MLKL MMP3 MMS22L MOSPD1 MRM2 MRPL41 MSH2 MT1F MTMR2 MTMR4 MUC12 MYBL1 MYBL2 MYO19 MYO5B MYO9A NAAA NACC1 NAT14 NBL1 NCS1 NECTIN3 NEK6 NEK7 NETO2 NF2 NFATC2IP NFX1 NHERF1 NIBAN1 NIPA2 NLN NPAT NQO2 NR2C2AP NR5A2 NRXN3 NSD2 NSD3 NTAQ1 NTN4 NUP188 NUP62 NUP85 NXN NXT1 OGDH ORC6 OSGIN2 P3H2 PANK2 PAQR4 PAQR8 PARP12 PASK PAWR PCGF6 PCNA PDE7A PDS5B PEDS1 PEX10 PID1 PIP4K2C PIP4P1 PITPNA PKMYT1 PMAIP1 POFUT1 POLA1 POLA2 POLD3 POLE POLE2 POLH POLR2J3 POLR3H POP7 POU4F1 PPIF PPP1R12B PPP4R1 PPRC1 PRKCA PRMT2IP PRPS2 PSMC3IP PTPRB PYCR3 PYGO2 RAB5IF RABIF RAD18 RAD51 RAD54B RAD54L RAD9A RALY RANBP1 RAPGEF1 RASSF7 RBBP4 RBBP8 RBL1 RBM17 RC3H2 RCC1L RCC2 RCN2 RDH13 RECQL REPS1 RFC3 RFC4 RFLNB RFTN1 RGS7 RHPN1 RIF1 RING1 RMI1 RNF168 RNPEP RNPEPL1 ROCK1 RPA2 RPL31 RPS6KB2 RUNX1 RUSC1 SAMD1 SAMD12 SANBR SAP130 SCMH1 SCN1B SDC1 SEC23B SECISBP2 SEMA3D SF1 SF3B3 SFI1 SGO1 SH2B1 SH3BP4 SHLD2 SIPA1L2 SIVA1 SLBP SLC12A4 SLC16A14 SLC19A2 SLC25A1 SLC25A19 SLC25A22 SLC25A37 SLC25A44 SLC29A1 SLC2A4RG SLC35D1 SLC39A9 SLC43A1 SLC66A2 SLC7A1 SLCO3A1 SMCHD1 SMG6 SMPD1 SMYD4 SNAP29 SNRNP70 SNX5 SOAT1 SPC24 SPECC1 SPECC1L SPG21 SPIN4 SPIRE1 SPIRE2 SPOPL SPTBN2 SRSF2 SSBP4 ST3GAL3 STARD7 STK32B STMN3 STRN4 SUN1 SUSD1 SYCP2 SYNC SYNE2 SYTL2 TAF4 TBC1D10B TBCD TCAF1 TCF19 TCF3 TCIRG1 TEAD4 TEDC2 TELO2 TERF2 THAP7 TIMM8A TLCD3A TMEM131 TMEM132A TMEM156 TMEM170A TMEM218 TMEM64 TMEM65 TMPO TNFAIP8 TNIP2 TOMM40 TOPBP1 TP53I11 TPBG TPRN TRA2A TRAF4 TRAPPC10 TREX1 TRIM26 TRIM37 TRIM56 TRIO TRPC1 TSEN54 TSPAN5 TTI1 TUFT1 TWSG1 TYMS TYRO3 UBAC1 UBE2D4 UBE2J1 UCK1 UNG UPF1 USP1 USP31 USP37 USP39 VAPB VAV2 VCF2 VIT VWA1 WDHD1 WDR6 WDR76 WDR90 WWC1 XRCC2 XRCC3 YEATS4 YWHAB YWHAH ZC3H18 ZC3HAV1 ZCCHC3 ZDHHC13 ZDHHC2 ZDHHC6 ZFYVE19 ZMYND19 ZNF107 ZNF236 ZNF469 ZNF519 ZNF646 ZNF672 ZNF680 ZNF684 ZNF726 ZNF816 ZNF865 ZNF92 ZSCAN2

Column: Table_1.xlsx-Regulons-MYBL2
Genes (640): ABI2 ABR ACIN1 ADCY3 ADIPOR2 ADNP ADNP2 AGAP1 AGGF1 AHCTF1 AIDA AKAP13 AKT1 ALAS1 ALKBH3 ANAPC10 ANAPC7 ANP32B ANP32E AP1M1 APOLD1 ARHGAP11A ARHGAP11B ARHGAP33 ARHGEF10 ARID5A ARL13B ARL4A ARL6IP6 ARPC5L ARRB2 ASF1B ASH2L ASPM ASRGL1 ASTN2 ASXL1 ATAD2 ATAD5 ATP13A3 ATP1B3 ATP23 ATP2C1 ATP5F1D ATXN2L ATXN7 BANP BARD1 BAZ1B BCOR BIRC2 BMP2K BRCA1 BRD2 BRD3 BRD7 BRPF3 BTBD3 BUB1 BUB1B C18orf54 C19orf47 C21orf58 C2orf69 CALB2 CALM3 CAND1 CAPRIN1 CASP7 CBFB CBL CBLL1 CBX5 CCDC150 CCDC77 CCDC82 CCND3 CCNY CDC20 CDC7 CDCA2 CDCA7L CDH2 CDK1 CDK10 CDKN2D CDKN3 CDR2 CDV3 CEBPB CEBPG CENPF CENPK CENPL CENPM CENPP CEP135 CEP15 CEP250 CEP295 CEP350 CEP43 CEP57 CEP57L1 CEP63 CERK CHAC2 CHAF1A CHID1 CHST10 CHSY1 CISD2 CIT CKAP2 CLCC1 CLK2 CLOCK CNNM3 CNOT6 CNTLN CNTROB COP1 COPS3 COX5A CPAP CPNE7 CREB1 CREBL2 CREBZF CRKL CRY1 CTBP2 CTCF CTNNAL1 CWF19L1 CYB5A DAZAP1 DBF4 DDR2 DDX19B DDX23 DEK DENND5A DENND5B DENR DERA DGCR8 DGKD DGKH DGKZ DHCR24 DHFR DHX9 DIAPH1 DICER1 DLST DMD DMWD DNAJB1 DNAJC21 DNMT1 DPYSL2 DPYSL5 DSN1 DTL DUT DVL2 DYM DYNC2I2 DZIP1L E2F1 E2F3 E2F8 EBAG9 ECT2 EFHD1 EGFL7 EIF2AK2 EIF4EBP1 ELAVL1 ELF2 ELOVL5 EMD EMP2 EMSY ENAH ENC1 EPB41L3 ERI2 ETV5 EZH2 FAF1 FAM171A1 FAM20B FANCI FANCL FBXO11 FBXO43 FBXO5 FBXW2 FEZ1 FGD1 FGFR1OP2 FIGN FIGNL1 FKBP5 FLCN FMR1 FNBP1 FOXP4 FRYL FTSJ1 FUS GAS2L3 GCHFR GCLM GGCT GJC1 GKAP1 GLI3 GOLGA7 GOLM1 GON7 GPD2 GPSM2 GSK3A GTF3C4 GTPBP1 GTSE1 H1-1 H2AC12 H2AC14 H2AX H2AZ1 H2AZ2 H4C3 HADH HAUS3 HAUS6 HDAC9 HDGFL3 HDIP1 HELLS HIP1 HJURP HMGA1 HMGB1 HMGB2 HMGB3 HMGN1 HMGN2 HMGXB3 HNRNPA0 HNRNPD HNRNPH1 HNRNPUL1 HOOK3 HP1BP3 HRAS HTATSF1 HYLS1 HYOU1 ID1 ID4 IER5 IFT22 IKZF5 ILDR2 ILF3 IMPDH1 ING1 ING2 ING3 INSIG1 IRF2BP1 KATNB1 KBTBD2 KCTD15 KCTD20 KEAP1 KHDRBS3 KIF11 KIF14 KIF21A KIF3B KIF4A KIF5B KLHL23 KLHL29 KLHL8 KMT5A KNL1 KNTC1 KPNA2 KPNA4 KPNB1 LAPTM4B LCOR LETM2 LHFPL6 LIG1 LIMS1 LIN54 LIN9 LMNB1 LPIN2 LRRC20 LRRC28 LSM6 LYAR LYRM1 MACROH2A1 MAD2L1 MAP1S MAP7D2 MAP7D3 MAPK9 MAPKAP1 MAZ MBD2 MBOAT7 MCM10 MCUB MED30 MEPCE METTL26 METTL4 MFHAS1 MFN2 MICAL3 MIGA1 MKI67 MLF1 MMD MND1 MNS1 MRTFB MTF2 MTHFD1 MTMR2 MTRFR MUS81 MXD3 MYBL1 MZT2A MZT2B NAA50 NCAPD2 NCAPD3 NCAPG NCOA5 NEDD1 NETO2 NEURL1B NFATC3 NFX1 NGF NR4A3 NRIP1 NSD1 NSD3 NUCB2 NUF2 NUP188 NUP205 NUP50 NUP62 NUP85 NUSAP1 NXT1 OPA3 OXCT1 OXR1 OXSR1 P3H2 PAFAH1B2 PAK4 PARP1 PATL1 PBK PBRM1 PCBP2 PCIF1 PCM1 PCNA PCNT PDE8A PDLIM7 PDS5A PDS5B PEG10 PHC2 PHF19 PHF6 PHF7 PHIP PHKA2 PHTF1 PHTF2 PIGV PILRB PKMYT1 PKN1 PKN2 PKNOX1 PLCB3 PLEKHJ1 PLEKHO1 PLK4 POC1A POGLUT2 POGZ POLA2 POLE3 POM121 POM121C POT1 POU2F1 PPCDC PPP1R12B PPP2R5E PRPF19 PRPS2 PRR14 PSIP1 PSRC1 PTBP1 PTDSS1 PTGFRN PTGR3 PTK2 PTP4A1 PTP4A2 PTPA PURA PYCR1 QKI QSER1 R3HDM1 RAB35 RAB9B RACGAP1 RAD21 RAD54B RAD54L2 RALBP1 RALY RALYL RANBP9 RAPGEF2 RASSF1 RBBP6 RBBP8 RBM15 RBM17 RBMS1 RBSN RCOR1 REL RELT REPS1 RERE RETREG2 RFC1 RFWD3 RFX2 RHEB RIPOR1 RMI1 RNF168 RNF220 RNPS1 ROCK1 RPS6KA1 RRM1 RRM2 RSRC1 RUMY1 RUSC1 S100PBP SAC3D1 SACS SAMD4B SANBR SAXO6 SCARA3 SCML1 SCML2 SDC1 SEH1L SENP1 SEPHS1 SETD1B SETX SF1 SF3A2 SF3B3 SFMBT1 SFXN5 SGO2 SIAH1 SIPA1L2 SKA1 SKA2 SLBP SLC19A1 SLC1A5 SLC20A2 SLC25A1 SLC26A4 SLC27A4 SLC35A4 SLC37A4 SLC7A1 SLC7A5 SMAD9 SMAP1 SMC2 SMC4 SMYD2 SNX11 SNX16 SOAT1 SOS1 SPATS2 SPATS2L SPC25 SPECC1L SPEN SPG7 SRBD1 SRRM2 SRSF1 SRSF10 SRSF2 SRSF4 SRSF9 SSBP4 SSH2 SSX2IP STAG2 STAMBPL1 STAU2 STIL STK25 STK39 STMN1 STRBP STT3A SUGP2 SUV39H1 SUV39H2 SYCP2 SYDE1 SYNE2 TBC1D1 TCF3 THAP1 THAP12 TIMM9 TIPRL TJP2 TLE1 TMEM123 TMEM170A TMPO TMTC4 TMX4 TNPO1 TOP2A TOP3A TPD52 TPX2 TRAF2 TRAF3 TRAF7 TRAM1 TRIM24 TRIM28 TRIM37 TRIR TSEN34 TSHZ1 TTK TTLL7 TTPAL TUBGCP3 TUBGCP4 TYMS UACA UBAC1 UBASH3B UBE2C UBE2I UBE2S UBE3A UBN1 UBR4 UBR7 UCP2 UNK USP1 USP18 USP46 VANGL1 VAPB VCP VEZF1 VRK1 WBP11 WDFY2 WDR5 WDR53 WDR62 WDR82 WEE1 WNK1 WWC1 XPO1 XPO6 XRCC2 YEATS4 YTHDC1 YWHAH ZBED4 ZBTB44 ZC3H3 ZCCHC3 ZDHHC14 ZFP91 ZFYVE28 ZGRF1 ZNF184 ZNF574 ZNF672 ZNF768 ZNF81 ZRANB1 ZW10 ZWILCH

Column: Table_1.xlsx-Regulons-RAD21
Genes (1067): AASDHPPT ABCA2 ACIN1 ACTG1 ACTL6A ADAMTS4 ADD1 AFG2A AFTPH AHCTF1 AHCY AIP AIRIM ALAS1 ALCAM ALDH7A1 AMD1 AMMECR1 ANAPC10 ANAPC11 ANKRD40 ANLN ANP32B ANP32E ANPEP AP1M1 APOLD1 APPBP2 ARHGAP11A ARHGAP11B ARHGAP15 ARHGAP21 ARHGEF12 ARID4A ARID4B ARL13B ARL3 ARL4A ARL6IP1 ARMC1 ARPC5L ARSJ ART3 ASF1B ASH1L ASH2L ATAD2 ATAD5 ATF2 ATF4 ATF7IP ATG10 ATG3 ATG4B ATG5 ATL2 ATL3 ATN1 ATP2A2 AURKB AZI2 B4GALT3 B9D2 BABAM2 BAG3 BAG4 BANF1 BAZ1B BBLN BCAR1 BCKDK BCL7C BCLAF1 BCOR BID BIRC2 BIRC5 BLCAP BMI1 BRCA1 BRCA2 BRD7 BRD8 BRMS1L BTBD10 BTBD3 BTG1 BUB1 BUB1B BUB3 C1orf52 C5orf34 C6orf136 C6orf62 C8orf76 CACYBP CALCOCO2 CALM2 CAND1 CANT1 CASC3 CBL CBLL1 CBR3 CBX1 CBX3 CBX5 CCAR1 CCDC122 CCDC18 CCDC47 CCDC77 CCDC82 CCDC88A CCHCR1 CCM2 CCNB1 CCNB1IP1 CCNB2 CCNL1 CCT4 CDADC1 CDC20 CDC23 CDC25B CDC25C CDC26 CDC27 CDC37L1 CDC42EP3 CDC42SE1 CDC45 CDC6 CDCA2 CDCA3 CDCA5 CDCA7 CDCA8 CDK1 CDK10 CDK11B CDK12 CDK14 CDK16 CDK2AP2 CDK5RAP2 CDKN1B CDKN2D CDKN3 CDR2 CEBPZ CENATAC CENPA CENPE CENPF CENPH CENPI CENPK CENPL CENPM CENPN CENPO CENPP CENPQ CENPT CEP135 CEP15 CEP152 CEP164 CEP170 CEP192 CEP250 CEP295 CEP350 CEP43 CEP55 CEP57 CEP57L1 CEP70 CEP83 CEP97 CETN3 CFAP20 CFLAR CGRRF1 CHAF1A CHAF1B CHCHD3 CHD1 CHD4 CHD8 CHEK1 CHEK2 CHMP1A CHRAC1 CHTF18 CIP2A CIT CKAP2 CKAP2L CKAP5 CKS1B CKS2 CLCF1 CLDN1 CLP1 CLSPN CNOT1 CNOT3 CNOT7 COG4 COMMD2 COMMD4 COMMD5 COPS2 COPS3 COPS5 COQ10B COQ4 COQ5 COQ6 COX19 CPAP CPNE2 CPSF2 CPSF3 CREBBP CRIPT CRLF3 CSE1L CSNK2A1 CSTF3 CTCF CTDSPL2 CTR9 CUL4A CWC15 CWC25 CXXC1 CYB5B CYRIB CYTH2 CZIB DAZAP1 DBF4 DBF4B DCAF10 DCAF15 DCAF7 DCP1A DCP2 DCTPP1 DDB2 DDIAS DDR2 DDX11 DDX23 DDX3X DDX3Y DEDD DEDD2 DEK DEPDC1B DGKA DHX15 DHX30 DHX8 DHX9 DIAPH1 DIAPH3 DIDO1 DLAT DLST DNAJA1 DNAJB14 DNAJB6 DNAJC2 DNAJC9 DNMT1 DNTTIP2 DPH3 DPM1 DPY30 DR1 DSN1 DUT DYNC1LI1 DYNLL1 DZIP1L DZIP3 E2F6 ECT2 EGLN2 EIF1AD EIF2AK1 EIF2AK2 EIF2B2 EIF4E EIF5 ELAC2 ELAVL1 ELK4 ELP4 EMG1 ENC1 EP400 EPOR ERAL1 ERCC6L ERI1 ERI2 ERLIN1 ESCO2 ESM1 ESPL1 EXO1 EXOC1 EXOC5 EXOSC10 EXOSC2 FAAP24 FADS1 FAM111B FAM13B FANCD2 FANCG FANCI FANCM FARSB FBRS FBXO34 FBXO38 FBXO8 FCF1 FEN1 FHOD3 FNTA FOSL1 FOXM1 FOXRED2 FRYL FSCN1 FUBP1 FUS FXR1 FZR1 G2E3 GABPB1 GAR1 GAS2L3 GEN1 GGCT GINS2 GIT1 GLT8D1 GLYCTK GMNN GNAI3 GNL1 GNPAT GOLT1B GOT1 GPBP1 GPSM2 GSPT1 GTF2A1 GTF3C5 H1-1 H1-2 H1-4 H1-5 H2AC12 H2AC17 H2AC20 H2AX H2AZ1 H2AZ2 H3-3B HACD3 HAUS5 HAUS6 HDGF HDGFL3 HEATR1 HELLS HIC2 HIPK1 HJURP HLTF HMGB1 HMGB2 HMGB3 HMGN2 HMGXB4 HMMR HNRNPA0 HNRNPA1 HNRNPA1L2 HNRNPA3 HNRNPAB HNRNPD HNRNPH3 HNRNPM HNRNPR HNRNPUL1 HNRNPUL2 HP1BP3 HSD17B7 HSPA14 HSPA1A HSPA1B HSPA8 HSPBP1 HSPH1 HYLS1 ICE2 IFT46 IFT74 IGF2BP3 ILF2 ILF3 IMPA1 INCENP INO80E IP6K1 IP6K2 IPO11 IPO5 IPO7 IPO9 ITGA10 ITGB3BP ITPRID2 JMJD6 JPT1 KAT5 KATNA1 KCNN4 KCTD9 KDM4A KDM5A KHDRBS1 KHDRBS3 KIAA1143 KIF11 KIF14 KIF18B KIF20B KIF22 KIF23 KIF24 KIF2C KIF5B KIFC1 KIN KMT5A KNL1 KNTC1 KPNA2 KPNA3 KPNA6 KPNB1 KRAS KRI1 LARP1 LARP7 LBR LCORL LDLR LFNG LIG1 LIN9 LMNB1 LMNB2 LMO4 LMO7 LRRC8C LRRFIP2 LSM12 LSM14A LSM3 LTN1 LTV1 LYRM1 LZIC MAD2L1 MAD2L2 MAEA MAGEA1 MAGOHB MALT1 MAP3K7 MAP7D2 MAPK1IP1L MAPRE1 MARK2 MAT2B MBIP MBNL1 MCCC2 MCL1 MCM10 MCM4 MCM5 MCM7 MCTP1 MCTS1 MCUB MDC1 MEAF6 MED1 MED30 MED31 MED8 MELK MEPCE METTL4 MEX3A MIER1 MKI67 MKRN1 MND1 MNS1 MORF4L2 MPHOSPH10 MPHOSPH9 MRC2 MRM2 MRPL16 MRPL18 MRPL24 MRPL27 MRPL44 MRPL51 MRPL58 MRPS35 MRRF MT1A MTFR1 MTMR6 MXD3 MYBBP1A MYBL2 MYEF2 MYO19 MZT1 NAA15 NAA35 NAT10 NAV1 NBN NBPF1 NCAPD2 NCAPD3 NCAPG NCAPG2 NCAPH NCAPH2 NCBP3 NCOA5 NCOA6 NDC80 NDE1 NECTIN2 NEK2 NEURL1B NFATC2IP NFATC3 NFYB NIF3L1 NIPBL NKIRAS1 NME1 NOL10 NOL11 NONO NOP58 NOTCH2 NRDC NRF1 NRGN NRIP3 NRM NSD2 NUCKS1 NUDT1 NUDT6 NUF2 NUFIP2 NUMA1 NUP107 NUP155 NUP188 NUP35 NUP37 NUP50 NUP54 NUP58 NUP88 NUP93 NUP98 NXF1 ODF2 OIP5 ORC2 OSBP OXCT1 OXSR1 PABIR2 PAFAH1B1 PAFAH1B2 PAICS PAK1 PAK4 PAPOLA PBK PCF11 PCGF2 PCIF1 PCLAF PCM1 PCNT PDCD4 PDS5B PGM2 PHACTR4 PHC2 PHF12 PHF13 PHF19 PHF23 PHF5A PHF6 PHTF2 PIAS1 PIF1 PIGU PIH1D1 PILRB PIMREG PKMYT1 PKNOX1 PKP4 PLIN3 PLK1 PLK4 PNO1 POC1A POC1B POC5 POLE3 POLQ POLR2A POLR2B POLR2C POLR2K POM121C POP7 POU2F1 PPHLN1 PPIH PPIL1 PPM1B PPM1G PPME1 PPP1CC PPP1R12A PPP1R15A PPP2CA PPP2R5C PPP2R5D PPP2R5E PPP4C PPP4R2 PPP6R3 PRC1 PRDM8 PRELID1 PRIM1 PRKACB PRKCI PRKD3 PRMT3 PRMT5 PRPF19 PRPF3 PRPF38B PRPF4 PRPS1 PRPS2 PRRX1 PSIP1 PSMD10 PSMD7 PSPC1 PSRC1 PTBP1 PTDSS1 PTGES3 PTMS PTS PTTG1 PUF60 PUS7 PXMP4 R3HCC1 R3HDM1 RAB28 RAB3GAP1 RACGAP1 RAD1 RAD17 RAD21 RAD23A RAD51 RAD51AP1 RAD54L RAE1 RALA RALGPS2 RAN RANBP1 RANGAP1 RASA1 RASSF1 RASSF8 RB1 RB1CC1 RBBP6 RBBP7 RBM15 RBM17 RBM23 RBM28 RBM39 RBM42 RBM6 RBM8A RBMX RBMX2 RCC1 RCC2 RCOR3 RDM1 REEP4 REL REPS1 RETREG2 REV3L RFC1 RFC3 RFC5 RFWD3 RHEB RIC8A RIC8B RIOK1 RLF RMND5B RNASEH2A RNASEH2B RNF2 RNF20 RNF26 RNF6 RNPS1 RPA1 RPAP2 RPAP3 RPF1 RPF2 RPGR RPL9 RPS27A RPS6KA5 RRAGC RRM1 RRM2 RRP9 RRS1 RSBN1 RSRP1 RTF1 RTKN2 RTN3 RUFY2 RUMY1 RUMY2 RUMY4 RXRG RYBP SACK1D SAE1 SAFB SAFB2 SAMD4B SAP30 SAP30BP SART3 SASS6 SBNO1 SCAF1 SCAMP1 SCML1 SCML2 SEC22C SELENOK SENP6 SEPHS1 SERTAD1 SET SETD2 SFPQ SGO1 SGO2 SH2B1 SHCBP1 SIN3A SIVA1 SKA1 SKA2 SKA3 SLAIN2 SLC25A24 SLC25A39 SLC30A6 SLF1 SLK SLMAP SLTM SLU7 SMAD5 SMAGP SMARCA1 SMARCC1 SMARCC2 SMC1A SMC2 SMC3 SMC4 SMC5 SMC6 SMCHD1 SMOX SMTN SMU1 SNAI2 SNRNP48 SNRPA1 SNRPB SNRPD1 SNRPF SNX1 SNX11 SNX14 SNX16 SOX2 SPA17 SPAG5 SPC24 SPC25 SPEN SPICE1 SPOUT1 SPTY2D1 SRBD1 SREK1 SRF SRPK1 SRRM1 SRRT SRSF1 SRSF10 SRSF3 SRSF4 SRSF7 SS18 SSRP1 SSX2IP STAG1 STAT1 STAU1 STIL STK4 STMN1 STX12 STX16 STX1A SUCLA2 SUGP2 SUGT1 SUMO2 SUN2 SUPT5H SUPT6H SUV39H1 SUV39H2 SUZ12 SVBP SWAP70 SYCP2 SYNE2 SYNJ2 SYP TACC3 TAF1 TAF15 TAF2 TAF6 TAOK1 TARDBP TBC1D10B TBC1D15 TBP TCEA1 TCERG1 TCOF1 TCP1 TDP1 TERF1 TEX10 TFAM TFB1M TGFBR1 TGIF1 TGOLN2 THAP11 THOC2 THOC5 TIA1 TIAL1 TIMELESS TIMM22 TIMM23 TIMM8A TIPE1 TIPRL TK1 TM4SF1 TMEM107 TMEM115 TMEM128 TMEM170A TMF1 TMOD3 TMPO TMUB2 TNPO3 TOB2 TOMM70 TOP1 TOP2A TOP2B TPM2 TPM3 TPP2 TPR TPX2 TRA2B TRAIP TRAPPC6B TRDMT1 TRHDE TRIM16 TRIM28 TRIM69 TRMT61B TROAP TSC1 TSC22D1 TSEN34 TSN TSPYL4 TSPYL5 TSR2 TTC17 TTC9C TTF2 TTI1 TTK TUBA1C TUBB TUBB6 TUBD1 TUT4 TXNDC12 TXNRD1 TYMS U2AF2 UACA UBA2 UBE2B UBE2C UBE2D2 UBE2J2 UBE2Q1 UBE2S UBE2T UBE2V2 UBLCP1 UBR4 UBTF UBXN11 UBXN2A UGP2 UNK UPF2 USF2 USP1 USP13 USP33 USP47 USP48 VANGL1 VASP VDAC3 VHL VIRMA VRK1 VRK3 VTA1 WAC WBP4 WDR20 WDR54 WDR6 WDR62 WDR7 WDR70 WDR76 WDR77 WNK1 WRAP53 WSB1 WTAP WWC3 XPO1 XPO6 XPO7 XRCC1 XRCC2 XRCC4 YAF2 YES1 YLPM1 YY1AP1 ZBTB10 ZBTB2 ZC3H11A ZC3H18 ZC3HC1 ZEB1 ZFC3H1 ZFP36L2 ZFP91 ZMYND10 ZNF143 ZNF207 ZNF24 ZNF318 ZNF37A ZNF592 ZNF706 ZNF714 ZW10 ZWILCH ZWINT
